Source: Rummagene, which extracts columns of genes from supplementary tables. Genes are given as human symbols even where the study used another organism, and not in the table's order.

Genes (12): B3GAT1, CD163, CD4, CD68, CD83, CD86, CD8A, CEACAM8, FUT4, IL3RA, MSR1, NCAM1
Column: v1.xml-Table_1-Staining

Paper: PMC4018188
